Paper: PMC12047267
Source: Rummagene, which extracts columns of genes from supplementary tables. Genes are given as human symbols even where the study used another organism, and not in the table's order.

Column: Supplemental_Table_S5.xlsx-Supplemental_Table_S5-Unnamed_2
Genes (315): ABCA4, PDE6B, RAG1, ATP7A, BIN1, PKD1, LHX3, MYO5A, CLCN1, SCARF2, ACADVL, LMBR1L, ADAMTS17, PKLR, CNGB3, LGI2, TPO, PLP1, SELENOP, SLC25A12, SLC35D1, GRM1, ANO6, CLN6, NPHP4, LAMA3, RAB3GAP1, SLC37A2, SPTB, SGCA, APC, NDRG1, ACP4, VLDLR, CYB5R3, MTBP, PNPLA1, SBF2, SLC12A6, VMP1, LARGE1, PITRM1, NKX2-8, COL6A1, SLC6A5, ALPL, UNC93B1, PLA2G6, C3, BTBD17, KRT16, VDR, FGF3, TNXB, ATF2, RAB24, ABHD5, KCNQ1, TYR, VWF, STK38L, ALDH5A1, NAPEPLD, KRT1, TBXT, MLPH, SIX6, ABCB1, FOXI3, FAM20C, GALC, LOXHD1, HPS3, SNX14, PCYT2, CNTNAP1, PRKG2, MTM1, COL4A4, SACK1H, TTC8, L2HGDH, AMPD2, COL4A5, MECR, COL6A3, DLX6, SCN9A, RYR1, FUCA1, MKLN1, TECPR2, GUSB, AMN, ASIP, RPGR, DVL2, SCN8A, RETN, ARSB, JAK2, HCRTR2, GJA9, KRT71, RPE65, TYRP1, SLC19A3, KCNIP4, PFKM, SPTBN2, VPS11, RELN, PSMB7, HSD17B3, ADAMTS2, AGL, CAPN1, DNM2, TGM1, TSEN54, FGA, PPT1, HIVEP3, COL11A1, F9, HEXA, PLN, MFSD12, MOCOS, MERTK, LMNA, MSTN, CNGA1, IMPG2, SDR9C7, NPHS1, ATP2A2, KCNJ10, COL7A1, XDH, CRHR1, BEST1, PDK4, SERAC1, ITGA2B, SLC27A4, MFN2, ATG4D, SLC13A1, RHO, FNIP2, CAT, CYP27B1, GUCY2D, MYH9, OCA2, GLRA1, SACK1G, IBA57, SLC7A10, AGXT, NME5, DIRAS1, G6PC1, LRIT3, MIA3, DSG1, ADAMTSL2, MPZ, CNGA3, IQCB1, PRKDC, KRT5, BCAN, CCDC66, COL9A3, EHBP1L1, NDUFS7, HES7, F11, CDH23, CNGB1, HEXB, RASGRP2, ARHGEF10, FAM161A, FERMT3, LAMA2, FAN1, KRT10, FYCO1, RALGAPA1, SGK3, MTMR2, SLC6A3, IDUA, CNP, MC5R, SERPINH1, KLKB1, IL2RG, CTSD, CHAT, FGF5, HACE1, AP3B1, TPP1, SGSH, ANLN, TTN, CUBN, ENAM, HSF4, MITF, IFT122, ADAMTS20, ASPRV1, COL1A2, CYP1A2, MANBA, CLN8, EXT2, NSDHL, MAP9, NDP, PTPRQ, ATP13A2, PDP1, ATP1B2, SH3TC2, SLC45A2, MAN2B1, DNM1, BBS2, NAGLU, ACSL5, DMD, MPO, GDNF, INPP5E, COL5A2, SLC5A5, RPGRIP1, P3H2, STK36, RETREG1, HACD1, P2RY12, MYO7A, PKP1, ADAMTS10, POU1F1, COL9A2, BBS4, COL5A1, ACADM, YARS2, NEB, AKNA, SAG, NHEJ1, MC1R, PIGN, PLG, SLC2A9, GH1, ATP7B, SOD1, PCARE, PNPLA8, EDA, SUV39H2, ITGA10, GFAP, PDE6A, COL1A1, APRT, SLC3A1, LAMB3, F7, PRCD, GAA, SEL1L, EPS8L2, CHRNE, ABCC9, ITGB2, PLEC, CLN5, SLC4A3, LAMP3, TUBB1, IGFBP5, TNR, SHH, SLC7A9, MFSD8, F8, GP9, PCYT1A, AMHR2, CCDC39, MFF, KIT, SGCD, FLCN, COL11A2, ARSG, GLB1, VPS13B, RBP4, RBM20, NIPAL4, CARMIL2, NECAP1

Column: Supplemental_Table_S7.csv--Unnamed_10
Genes (252): GYS1, SYNGAP1, PPFIA4, HOXD9, ANKRD29, DCUN1D4, CSDE1, CPNE8, DSCAM, JAKMIP3, SOCS2, RAPGEF3, TTC28, PCDH1, PAF1, DYNLL2, SOST, SLC32A1, DCAF15, RDH10, SGK3, STK16, LENG8, CAPG, CDK2AP1, MN1, EMC1, MCRIP1, EIF1B, KCTD2, CNOT1, CELSR2, PAPOLG, KLHL40, RILPL1, UBE2Q1, THAP11, CITED4, POLR2A, ALDH6A1, FBXO42, PADI2, DVL2, PHF1, CACNA2D3, TMEM132E, PSIP1, PABPN1, SLC6A9, ME3, ZC3H15, SRSF5, GLCCI1, WLS, RPL36, CNOT8, ARHGEF33, ZNF24, MOB3C, CHAC2, GLG1, TEAD3, RAB4A, ROCK2, PPM1J, ZFHX3, MAFF, DENR, ADAMTS10, RPS15, COL2A1, EIF3J, MYH13, APLNR, ABLIM1, RPL28, FOXA1, YBX2, DNAJB1, FBXO32, RAB37, APBA1, FBXO44, SLC4A3, CELF6, ARHGAP15, UBN2, PRKAG1, TMOD1, RASA1, STMN2, KBTBD4, CKMT2, SYT12, ARL1, CCDC85A, PTPRT, PSTPIP1, RSPO3, UBE2D1, FKBP11, RBM12, FOXB1, SPG21, LMO3, CALB2, DOCK9, PPP1R9B, WBP2, NCKAP1L, PSMC2, CACNA1E, EZH1, ABCD3, PPP2R5A, NPTX2, ST6GALNAC3, APBB1, FRY, SAP30, MYF6, LSM5, TACR1, PRKG2, SOX11, PSMD1, DOK6, SLC7A14, ZBTB14, HCRTR1, ATP1A3, RAB2A, PDK1, RGS2, SESTD1, LMBR1L, ALDH18A1, KLC4, PPIP5K2, ADSS1, IER5L, ACTG1, ENO3, CEBPA, NAPA, KHK, ANKS1A, AEBP2, TSPAN33, PSME2, SRP9, IRF2BPL, B3GAT2, EBF4, COXFA4L2, MAP4K2, TKT, GNG8, SGMS1, SEPHS1, CAPNS1, RNF185, PRPH, GUCA1A, GPR68, COPB2, GRIP1, PKM, PHACTR1, EIF4G2, DIXDC1, TOP3B, SPRYD7, CNTNAP1, JUN, ARHGAP5, MKNK2, HOXB7, GNAS, TTLL9, SLC7A10, TLN2, DLD, TRIM23, EEIG2, RASGEF1A, KLHL5, DDX1, FBXO10, TBX2, SPTLC2, WDR48, PRLHR, OTUB1, GTF2F1, TMEM38A, KDM6B, MAFA, HIF1AN, TMEM120A, DOC2A, SOX6, CLASP2, CAPN5, SEPTIN11, TTYH1, H4C9, PPIG, GNAI2, ITSN1, ARB2A, EML5, KDF1, PACC1, SLC35F6, CLCN6, ABHD17A, TTC17, BNC2, RAB25, ATP5F1B, CIB3, SOBP, PLK3, OARD1, PDE11A, EPHA10, PUM1, INTS2, AMMECR1, CTNNBL1, PCDH7, DLGAP1, B3GAT1, COPB1, MFAP1, ZNF282, LIMK2, USF1, ZNF618, SLC35A3, IDH1, NRBP2, TTC39A, PIK3CD, MYH8, CNNM1, HCN3, KRT71, ARSI, ASTN1, SLC48A1

Column: Supplemental_Table_S8.csv--Unnamed_10
Genes (175): GRB10, EPB41L2, APOB, PPIA, UBE2Q1, TULP4, YBX2, CACNA2D3, WDR48, ATP1A3, CSF1, INF2, PSMD6, TNS3, NUTM1, EIF3A, PRKDC, PES1, RPL13, ZNF24, ZFHX3, ITSN1, ZNF618, E2F8, TRIM28, UBR2, DYNLL2, CSDE1, PHF3, RANBP2, STMN2, BNC2, NCSTN, EZH1, OSGIN2, LENG8, MAML2, PKM, COL5A1, SLC6A9, SLC4A1, NUP155, ABLIM1, SENP1, INTS2, PRDM8, RNF8, DCAF15, SOBP, TTC28, ATP5F1B, GLG1, DDX21, FYB1, PDGFRA, GRIP1, TLN2, COL2A1, RPL36, TASOR2, COPB2, ARHGAP31, ZNF236, JMJD1C, CELSR2, NTNG2, RASGEF1A, RASA1, KRT5, DLGAP1, ZNF629, ATN1, SRSF5, B2M, GNAI2, DNAJC6, PHACTR1, PSMD1, WLS, DDX1, PIK3CD, EIF4G2, FBXO42, ZC3H15, UBE3A, ZNF280D, GNAS, NCKAP1L, ATRNL1, AEBP2, LMO3, TTC17, TEAD3, ZNF804A, KDM6B, PABPN1, SYNGAP1, PSIP1, SENP5, CLASP2, TTBK1, ABCD3, ARHGAP5, APBB1, SMARCC1, MFAP1, AFF3, OXCT1, TRIM23, DGKA, ZC3H13, MLEC, ROCK2, ADAMTS10, SGMS1, UBN1, UBN2, PRKG2, NAPA, PCDH1, WNK1, PSMA1, PAXIP1, IRF2BPL, FRY, EP400, ANKS1A, GCM1, SOX30, SLC32A1, PTPRZ1, SOX6, FLT3, PTPRT, ASTN1, SEPHS1, AURKA, TNFRSF1A, CACNA1E, DAG1, ISY1, POLR2A, TUBB2A, SPTLC2, PPIG, PPP1R9B, DOCK9, CNOT1, PHF1, TPP2, MN1, PUM1, PSMC2, SEC24B, COPB1, TCOF1, CRTC3, PRDM2, PCDH7, GTPBP4, LCORL, MCMBP, FBXO32, DBF4, DSCAM, EPS15L1, C3, NFATC1, SPEG, SLC39A10, NOP2, PAPOLG, WNK2, TMEM132D, MAPK8IP2

Column: Supplemental_Table_S9.csv--Unnamed_10
Genes (536): ATP10B, NTPCR, WDR64, PFN4, DISP2, PPIP5K2, AHI1, GPX8, CAPNS1, PRNP, ITSN1, HYI, TMEM231, DNAH9, DGKA, SPINK4, ZNF236, BNC2, INHBE, HCN3, DNAJB1, RHBDD3, ANKRD1, PHF3, SEC24B, PPEF2, ERMN, RGS21, MRGPRG, INF2, TMC6, CYP2F1, MRAP2, FBXO42, CELA1, VILL, NEIL1, NSDHL, CNNM3, EBF4, L3MBTL1, TKT, GALT, GH1, ELK1, PHF21B, MPHOSPH9, WDR90, SMARCC1, ST3GAL1, KLHL38, PRPH, KISS1, TTYH1, SOX3, FZD10, B3GLCT, CEP63, DNAJC6, OFD1, ABCA4, TSGA13, KLHL5, DCAF15, PNPLA1, MELTF, DKK3, MDFIC2, DOK6, TBCK, B4GALNT3, DEK, COL10A1, MEP1B, NKIRAS1, MROH2B, CEP126, PPP1R9B, EP400, MLPH, ANXA10, ENGASE, SOST, FBXW9, GPR160, PINLYP, CLCN6, GRB7, TTC6, CRB1, ENDOU, PLEKHH3, CNNM1, OSGIN2, CDH16, CACNA1S, TRPC6, NME5, RTKN2, STK16, CHRNA4, AP1AR, ZC3HC1, BOLA1, ZBED6, CSAD, RAB4A, TBC1D30, IGFALS, FBXW12, TMEM69, SLC17A2, SPINK6, PEX1, GLRX, IGSF8, FBXO32, EPHX4, PRKG2, PAF1, PCDHB1, MN1, WDR36, ODF2L, TNIP3, ARHGDIG, POLN, SENP5, ACTN3, FHIP2B, TCOF1, TOP3B, ABCD3, EXOG, MYO3A, PLK3, CPNE8, ANKRD22, TYRP1, MASP2, ACAP1, VTI1B, SEPHS1, DDX31, OR2K2, ENPP3, UBR2, KLHL1, ANKS1A, RNH1, COL2A1, EFHB, RPS15, DOCK9, MAP3K6, SGK3, SLC18A1, SLC35A3, IDO1, ACADL, CRTC3, CPNE1, HCRTR1, ACADM, SLC32A1, KRT77, KCP, TIPE1, GATD3, GFM1, TEP1, ALDH1B1, CFAP54, EPS15L1, EMC1, ERCC5, TACC1, RFESD, DVL2, MPDZ, HABP2, ANO5, SCRN3, EZH1, TKFC, TTC17, SDCBP2, CWF19L1, UBN2, SPEG, XDH, TIGD4, WBP2, COL16A1, USP43, PACC1, KRT84, PES1, DSCAM, ARHGAP6, PCDH7, SYTL3, ZDHHC1, AFF3, HTR1B, HSPG2, DENR, LMOD2, RTCA, KDF1, PIEZO1, MRPL44, PSMC2, TLR4, CHRDL2, TMEM71, SLC22A2, MMP12, RBM12, LACTBL1, ST6GALNAC3, FBXL6, AP1G2, PPP2R5A, CARMIL2, ZSCAN2, TPP2, FCHSD1, COPB1, SEPTIN11, CARD14, SPEF2, COX7A1, RARRES2, MPND, GRIP1, KLC4, DDX1, GAS2L1, CSDE1, KYAT1, OBSL1, RPL28, AVP, UQCRC1, SYCN, FBXO10, GYS1, PRDM5, AGMAT, SGMS1, TNN, PABPN1, CALB2, NBEAL2, PRKN, ITGA11, C3, AURKB, RAD54B, CYP2J2, SLC28A3, CYB561A3, ACAD10, RASGEF1C, TM4SF1, MCMBP, CTNNBL1, ALDH18A1, CTSD, APOB, ASB18, RHOF, KNDC1, DYDC1, PPM1J, CACNA2D3, ANKRD55, KLF8, ZC2HC1B, HMGN3, GTF2F1, TRAK2, TIAM2, MYOZ3, EIF3J, COX4I2, A1BG, CA14, BEND7, NARS1, VRK2, COL9A1, TTLL9, VPS13A, OR51L1, PLA1A, DLD, SRSF5, ARHGEF18, GRAMD1C, MVP, WLS, ARHGEF19, PIGN, MYBPC3, CIDEB, SPOUT1, ANKLE1, ZFAND2A, GALNT7, PRDM15, USP30, PHF1, ARHGAP5, RNF207, SLC66A3, TXK, OR10Q1, UACA, CCDC97, ZBTB14, ABCB5, NLRX1, CAPN5, SLC13A3, RASA3, MCPH1, ATP1A3, TULP4, TMEM205, USF1, TRPM4, GLG1, ABRAXAS1, GPALPP1, MYBPC2, VPS13C, HAMP, INPP5F, LMBR1L, TPCN2, KLK12, XRCC1, PTPN13, NPTX2, ECT2L, UBE2Q1, HOXB7, ADGRV1, NUDT14, LIMK2, CASP2, G3BP1, PLPP5, ADAMTS10, ABCB8, CNTNAP1, ODAM, SLAMF1, GNAS, ARHGAP22, CCNG2, DUSP23, EML5, COL6A5, RHBG, PER3, ATF6B, PSMD1, PIK3CD, TMOD1, LAMC2, SMIM41, RIN1, MTIF2, DHRS7C, ACBD7, RNF8, PCGF6, HTR2B, TACR1, DOC2A, NUP210, PADI2, CASP7, TRIM16, MYH8, RBM11, ZC3H15, NQO1, CFAP206, PPFIBP1, WDR48, KDM6B, CNOT1, UBE2D1, TGDS, GPR108, RUFY3, PBK, SLC7A10, TXLNB, CBLN3, PKM, SOCS2, ARHGEF33, ZNF282, PRAP1, CYP4A11, THNSL1, VEPH1, SLC34A3, SLC4A3, SLC38A6, DXO, SOX6, ABCA13, CEP70, MAST2, GRIP2, LGR6, CHAC2, ABCB1, KCND1, MYF6, ZDHHC12, TLN2, HELB, ZC3H13, ST7L, TMEM229A, TMED3, CHPT1, PNLIPRP2, MME, APBB1, ADAMTS17, PRSS12, INTS2, MALT1, OR4A15, NDUFS3, CAMKMT, BCAP29, AMPH, WNK1, SLC2A8, E2F8, DQX1, CTNNA3, TMEM141, EIF1B, CCDC7, UBXN8, PLD1, SESTD1, MROH2A, CDK2AP1, ZSCAN26, SLITRK4, ABHD17A, LAMB1, EXO5, HIF1AN, TNFRSF1B, POLI, GNG8, PAXIP1, CCDC57, MYORG, CC2D2A, PRG3, CIB3, TRARG1, PLA2G4B, NAPA, ARSJ, OTUB1, COL19A1, SLC44A3, NAXD, CLCA2, CNGB1, WDR17, HHIPL2, GNAI2, USP45, PSMB11, ROCK2, TRUB1, KIRREL2, SPRYD7, TAF7L, UBN1, ARL1, TMEM236, MAFA, PP2D1, STMN2, SLC12A8, RAB25, ARFGAP1, EPPK1, BOC, PSIP1, CCDC80, APOF, DIXDC1, ZFHX3, TLDC2, KREMEN2, OXCT1, RWDD4, SPEF1, UBAP2, ZBTB8B, PDSS2, KRT35, PRLHR, NPHS1, GTPBP4, TSPAN33, RAB2A, ASTN1, ICAM3, APOA4, FGF5, TTC28, MATK, OARD1, MOB3C, PPFIBP2, GOT1, TMEM41A, RGL3

Column: Supplemental_Table_S10.csv--Unnamed_10
Genes (842): KLHDC10, KDM3B, KCNIP4, PHF12, NRBP1, DIRAS1, NRG2, ZFTRAF1, SLC6A1, HMX2, DDX50, SMARCD3, IRX5, HOXD10, VGLL3, LBX1, SCN8A, EIF5, ZMYM4, CHRM1, CA11, DHCR24, SNX27, TECR, HNRNPA0, BRINP1, SNX17, PSMA5, CAVIN1, VPS26A, ZMIZ1, NDFIP1, KIF5A, SYT1, TIA1, MIF, ZSWIM6, PKP4, ELFN2, PUM2, ETV4, ARPC1A, HOXB5, SRC, PRRX1, NOG, PAN3, LINGO1, EFNB3, EBF4, GNAT1, RANBP10, PRKCG, RPS6KA1, CHST11, STC1, RBMS3, PAX9, PCBP4, SP8, ACVR2A, PRKCB, EIF3J, RAB30, FEV, RAB28, EMX1, FNBP1L, NEUROD2, SLC8A2, ANKRD13B, CALN1, IER5L, LSAMP, SCRT2, PIM1, MTOR, RAB5B, NUFIP2, HDAC5, VASH2, RNF5, FAF1, PIP4K2C, VASH1, EHD1, PAX2, CLCF1, SRGAP2, PICK1, RASGRP2, ZSWIM8, AGFG1, BBC3, MOB1B, VAMP2, PELI3, RC3H2, ATOSB, CDK14, SMO, FEZF2, EPHB2, MYEF2, TPM3, CRHR1, EIF3D, EXOC7, CDC34, TLK1, ATF2, POU4F3, WSB2, KCNH5, NRXN2, JPH4, DYRK1B, ZEB2, CORO6, RUNX2, MINDY3, ZNF384, TMEM184B, WNT5A, KLHL29, STAT5A, BTRC, CACNA1D, HOXC5, BCL11B, COPS6, ITPR3, MBTD1, BMP4, NR2F1, SSTR1, TM9SF4, PAX5, FBXL19, PPP3CB, ACTN1, DLGAP3, THRB, PTPRD, DTX3, KIRREL3, CSNK2B, TARBP2, ZER1, SMARCC2, R3HDM1, PURG, NAPA, KDM2A, FAXC, PTBP3, CTCF, AGO2, NMNAT2, RYBP, ABLIM3, EFHD2, FZD2, WNT4, HOXC9, IKZF2, PSME3, SSBP3, LZTS3, PRPF39, CABP1, TRAF4, GRIK2, SGCE, SPRYD3, TAGLN, NKIRAS2, SHISA9, TMEM170B, FGF17, MARVELD1, SLITRK1, SERP2, DPYSL3, FAM53C, MCRS1, LASP1, CHUK, RGS7BP, HERC4, CYP26B1, LUC7L2, GRIK4, HAND2, SLC12A5, PPM1G, FOXF1, MEX3A, TAOK3, IKZF4, VANGL2, GSC, PCBP3, HNRNPA1, PRPF40B, HIPK2, PBRM1, KCNN3, RBM26, NCAM1, RAPGEF4, GRIK3, EPHA7, AKT3, PPP1R9B, MYH7, ELAVL3, GIT1, LARGE1, HMGA2, ATXN7L3, PTCHD4, GPR85, ATG9A, CPEB3, MSANTD2, DVL3, GTPBP1, ATP5MC3, ZNRF1, LRRC7, BARHL1, PATZ1, ZIC2, GPX4, PHOX2A, GRIK5, RIMS4, MBNL1, ZNF618, USP12, SP6, SCAMP5, CTNND2, HOXA5, PSMD7, CAMK1, DEXI, PDK2, PRDM6, PITPNB, EIF3L, NEFL, ADGRB2, HOXA2, TUBA4A, SENP3, UBAP2L, KCNIP1, KCNN2, UCHL3, SUPT5H, R3HDM2, EXT1, MOB3C, MAPK8IP1, FAM13B, SYNGAP1, LHX1, HOXD8, CADPS, AHCYL2, HOXA13, LIMD2, UBTD1, STX1A, OLA1, KCMF1, SPRY2, TMEM208, RBM8A, APBB1, ADGRL1, ZFP36L1, RIMS3, RBM24, CORO2B, TLX3, STK38, CTDSP2, IGF2BP2, MOB3B, ABR, FBXW2, RND2, ST8SIA2, PTPRT, FOSL2, GFRA2, SMG7, ATXN1L, NFIC, CSNK1E, AMD1, PARVA, VPS37D, TRAPPC3, DAGLA, HNRNPDL, MARK2, TMEM63B, ACTN2, WDR26, STXBP1, TEF, CDK5R1, TNPO3, MED13, NIPBL, CTXND1, FAM131A, MAP3K3, SOCS7, IMPDH1, NAA15, PRELID1, MYO7A, ZDHHC16, LRRC4, KCTD1, FKBP2, PSMC3, BRAF, NPRL2, THOC1, CDKN2C, KDM6A, KSR2, CELF4, BAX, EFEMP2, SAMD4B, CHMP7, MB21D2, SNF8, HMX3, TRIM3, FHL3, NDST1, CDIN1, PORCN, BDNF, SARNP, TP63, EHD4, MAP2K5, KCTD12, ILK, CELF6, ONECUT1, LRATD1, DENND11, WDTC1, RALGPS1, TMEM39B, CLDN11, FAM219A, POU2F2, POU4F2, PAX8, CDK2, PICALM, HOXC10, FEZ1, MAPK10, TOB1, TMEM243, TMEM186, WNT1, ZNF385A, SGMS1, CDC27, ZCCHC24, USH1G, EPB41L1, ZNF319, ARMC8, GSK3B, FHL1, SAMD4A, ARRB1, DYRK2, DLGAP4, EIF6, BCL7B, LRRTM1, PARP6, RHBDL3, FBXO44, RHBDL1, ZBTB18, DYRK1A, KAT7, GRM4, NFIA, PPP4R3A, SLC9A1, PKNOX2, NLGN2, ERGIC3, ETV6, MAPK1, TMEM167A, CMIP, SP1, MEF2D, NEGR1, MACROH2A1, ASIC4, GABBR2, SMARCE1, JDP2, TUSC2, ATP4A, EVI5L, KCNC1, ZNF423, MTFR1L, KCNJ9, DYNC1I2, RUNX3, NFYC, RALGAPB, TMEM145, YIPF4, C1QL1, SLCO3A1, MYH7B, GTPBP2, PURA, NR4A2, FOXP2, MSL1, MAGI2, DPYSL2, MINK1, LDB1, CNIH3, MSI1, KCND3, USP15, SP4, HOXD11, TRIM33, ERCC2, TNRC6B, BZW2, YPEL4, RNF138, POU3F2, SPNS2, PSMA3, NUCKS1, FBXL17, LHFPL4, IGLON5, KCNG3, ATP2B1, ZMYND11, LHX9, ARFIP2, TRIR, UGCG, LMNA, RARA, ANKRD17, WNT2, ZC3H7B, GRIA1, AGO4, MSANTD3, PMM1, TMEM151B, AMPD2, JARID2, SLC6A17, SYT7, CDC37L1, LIN7B, ARID1A, SLC6A9, YAF2, BZW1, FAM120A, GREM1, DLX6, JUN, PAPOLA, PCF11, RSPRY1, ISL1, IFT20, SERBP1, GPR22, RHOT1, CELF2, PSMC6, MLF2, PPP2R5B, CPSF6, HNRNPUL2, DLX5, SNX2, KCTD21, SATB2, SMAD6, ANKH, POU3F1, KCNC3, RHOB, PNISR, LHX6, MBD5, SMIM43, SPATA24, KCNQ4, PLP1, IFFO2, CELF3, SCMH1, FBXO33, CITED2, TMEM39A, LHFPL3, MDGA1, MTF2, DSCAML1, GALNT17, LMX1B, NCOA6, BRI3, RXRB, DLG1, PBX2, STK40, AGO3, OLFM2, NPTX1, TMEM170A, OTP, DNAJB5, SOX5, NPR2, CPNE5, GMEB1, COPZ1, GRIN1, HNRNPR, ABHD17B, S100A1, FLOT2, CRYBB2, IGSF9B, LPAR1, SMNDC1, RIC8B, ADRA1B, H1-0, WNT11, CCNY, TPPP3, NLK, TRIM8, STK39, DES, KHDRBS1, ANKRD52, MLLT3, KCTD6, CBX7, DAB1, SOX6, RNF38, RSBN1, DDIT4, PSMD14, OAZ2, OLIG3, SOX2, NDRG4, VPS54, PRKCE, HNRNPU, MAFB, ABTB2, UBQLN4, GNAI2, PRKG1, CARNMT1, GGT7, PFDN5, UNC5A, PROX1, PPARD, SLC41A1, KLF9, SHOX2, SOX10, IGF2BP3, TLK2, DNMT3A, MTSS2, KLF12, ATP1B2, LRRC41, DUSP7, ADGRB3, SUFU, MECOM, ZFAND3, AP1G1, FSCN1, KLF13, PDE1B, DACH1, AGAP3, ACER2, TANC2, C1QL3, SP3, PPP2R2B, RASD2, CACNB3, RNF19B, EBF3, RCOR3, ARRB2, TCF7L2, TENT5A, MACO1, GABBR1, RBFOX3, NCDN, MARCHF3, ABHD4, FAM78A, HOXC12, RFX3, FOXP1, HPSE2, SYNGR1, TAFA5, HOXA6, ATXN7L1, PDCD10, PACSIN1, GPR137, PPP2R5D, PPP1R8, NTN1, ZCCHC17, DUSP5, PPM1L, CLTA, GRIN2B, OTX2, GDF5, SYT6, RRAGA, KIF5C, MAPKAP1, NR2E1, TRIM62, SOX11, UBTF, EXOC5, CPSF7, FNDC5, USF2, ARHGAP5, PPARGC1A, ALKBH5, RBM12, SRSF5, JUNB, TRPS1, RMND5A, MED1, SHISA6, SKIDA1, IPO13, BTF3, ZBTB20, GNAZ, ENHO, CSDE1, CHN1, MYH9, TRIM46, KDM2B, SYS1, TLE1, LAMTOR2, PABPC4, SRSF9, GFOD1, TMCC2, GRK2, PPP1R16B, HOXC13, OTUB1, STMN3, ZFR, RANBP9, G3BP2, RAB15, STYX, MMP24, FEN1, HOXD13, UNK, SRGAP3, EWSR1, MTCH1, SNN, HNF1B, DGKZ, LAPTM4A, EPHB1, SPPL3, CIT, LDB2, KCNA1, SFRP2, ATP2B2, VSX2, SLMAP, BCL11A, HCN4, CNRIP1, BMP7, UBAP1, SF1, PPP3CA, TFAP2D, ABTB3, PHYHIPL, ST3GAL2, EGR3, HOXD3, NAA35, MAB21L2, ARL8A, MAFG, ARL3, KCNC4, BMAL1, MBD6, STAG1, POU6F2, MAZ, FAM76B, GABARAP, SNX13, SMARCA4, CXXC5, CASK, GDAP1L1, ELMO2, WT1, LRRC8A, ADAMTS6, AP2A1, SOX12, DPF2, TAOK1, CTXN1, ANGPTL2, PIGU, BCL7C, RTN4RL2, TLE4, TGFB3, ATP1A3, GTF2H1, FGFR1, TFAP2A, CABP7, HBP1, FAM168A, BCL2, B4GALT2, FAR1, NTRK3, MKLN1, STRBP, TBX15, CACNB1, STAU2, ARK2C, EMX2, MGAT4B, KAZN, SSRP1, TRAPPC1, MLX, NXPH3, TBC1D22B, ODF2, TADA2A, APPBP2, PUM1, FBXL16, KLF7, HNRNPA3, LRRC4B, CNOT4, LRRTM3, XPO6, MAPKAPK2, CYFIP2, KCNJ3, CADM1, NPEPPS, NF2, TRIP12, NRXN3, RAB8A, IGFBP5, DNM1, MAU2, FRMD5, SULT4A1, FZD7, CACUL1, HS6ST1, MAP2K1, GSG1L, MFN2, RAPSN, MAP3K7, HNRNPL

Column: Supplemental_Table_S11.csv--Unnamed_10
Genes (1071): MYT1, HMGCS1, POLR1B, MTMR4, PHF12, PHIP, KMT2A, MED13, MYBL1, FAM171B, ZNF292, DDI2, XPO6, SMG1, PPP1R8, MDM2, OTUD4, PPP3CB, IKZF5, LENG8, MPRIP, BAG6, PDGFRA, MYT1L, TOP1, HSPD1, BRINP1, RAPGEF1, NAV1, DDB1, UHRF2, DAGLA, NR2C2, SMU1, MLLT10, HSP90B1, BRD1, TET1, MAP1B, SLC4A4, KLHL3, DDR2, CCT6A, ATP2B1, CCP110, NOTCH2, RPN1, ATF7IP, ZNF592, FUBP1, HSPA8, CCDC117, TPX2, AP1G1, NACC1, TAF5L, CACNA1A, BAZ1B, DDX21, UTP15, EIF4ENIF1, CPSF7, CHD6, DICER1, DLL4, SCD, TLE4, HIC2, LRP6, CACNA1E, PITPNM2, MAP3K12, EIF4G3, TEK, GIT1, CLCN3, CANX, KAT7, PSMA7, SPEN, FNDC3B, HECTD4, NLGN1, RPL17, DNAJC11, BCL2, COPB1, KCNQ2, PTPRD, RAB8A, U2SURP, PCF11, FGD5, FAM120A, RET, STXBP5, ATP1A3, SYCP2, YBX2, ARHGAP5, BMAL1, CDC42BPB, PRRC2B, EIF3A, GTF3C1, ERG, ANKRD17, SCAF4, CDH8, IGF2BP2, GABRA1, PLXNA4, THBS1, PACS1, ANK1, MEN1, MED1, APC, RUVBL1, SP4, SIM1, TRIM33, NAV2, CUL9, SCN2A, ARID4A, TRIM28, THRAP3, CCNA2, GTF2I, BIRC6, PRMT5, LIN9, MAPKAP1, BACH2, BMP4, TSC2, ZNF236, MAU2, WDFY3, SOX10, TLE1, NFAT5, RTN4R, EIF3B, ARHGEF12, TRIM27, NUP153, RAPH1, PHC1, CLEC18C, PTPN6, ATP1A1, SSH2, UBE2J2, AGO3, CLASP2, AKAP11, ARPC1A, RB1CC1, EML1, RALGAPB, GNL1, ADGRB3, PTGS2, ITCH, HNRNPF, HNRNPL, TULP4, GAP43, USP1, ZBTB18, MARCHF6, NUCKS1, SEMA4C, DYRK1A, AGAP3, DOT1L, FOXO3, PPRC1, TSC22D2, PAK5, XKR4, MEPCE, APPBP2, FXR2, KSR2, GPBP1, ANKRD44, RPL4, ANAPC1, HNF1B, ARID3B, AGAP1, GATAD2A, JADE2, BRSK2, HP1BP3, EPB41L4B, TRIM3, PRRC2A, TNIP1, BDNF, ZNF827, JAK1, PHF23, SMARCA5, RCOR3, HTT, PIK3R1, FGF10, MTSS1, ARID1A, ZEB1, NCOA3, SIPA1L1, DLGAP3, KDM3B, GRB10, PRR12, PIAS4, RPL13A, USP19, LRP12, TEX10, XRCC6, DLG5, TUT7, GTF3C2, SUGT1, BHLHE40, CHD7, ZNF654, DDX19A, CASZ1, XRN1, KAT6B, PSMC3, ZSWIM6, STAT5A, RBM25, SP3, EBF3, TPP2, FOXP2, STX1A, PTBP1, HIF1A, MTMR3, SFSWAP, ATP6V0B, CTNNB1, INHBA, HSPA4, ING3, RANBP3, SBNO1, HSP90AA1, NPAS2, EIF4A3, ATXN1, KLF9, AP2A1, CCNT1, PAN3, RASA1, GSE1, NDC1, KDM2A, TNRC6A, SMCHD1, TP53BP1, FURIN, NAA35, AKAP6, ATXN1L, PLEKHA5, PHACTR3, RICTOR, EHMT1, TPR, RANBP2, FST, PPP4R3A, FAT4, CYP26B1, EPHB2, MBD5, ADCY1, CAP1, NOTCH1, TAF3, HIPK2, SRSF4, PRDM16, FEZF2, EPHA4, TTBK2, PPP1R10, AUTS2, CPSF6, TSC22D1, WDR20, RSF1, AKAP13, CAPRIN1, SREK1, KIF23, KMT2E, DPP10, SAFB, CELF2, TSHZ3, SH3PXD2A, CHD8, PTPN11, RANBP9, SRSF11, KANSL3, SUFU, NR4A2, TRAF2, TXLNA, RPTOR, RBM33, USP48, BCL9, TRPS1, LRRC7, MECOM, SLITRK3, DDX42, BAZ2A, SRSF9, KMT5B, FAM193A, SRP68, HDAC5, PCDH10, EPAS1, SERPING1, PLAG1, TFDP1, ROCK2, TJP1, MDGA2, KIAA0232, EIF4G2, RRM2, SERBP1, ATAD2B, NAMPT, CDH11, IGF2BP1, SLC39A10, ATXN7L1, CHD3, SCAF8, WDR43, TENT4A, CCT3, USP15, SOX6, SPPL3, CIT, DLGAP4, PRPF8, PTPRM, SLC12A5, ATXN7, DRD1, RPS3A, PRKCB, ZNF462, NCOA1, MLLT6, MAML2, MACO1, GCN1, SF3A1, YY1, NCSTN, NTRK3, DENND5B, FGFR1, MTF2, TLN1, RALGAPA1, SIN3A, EPC1, ZNF423, AFF4, SMARCA4, NFATC2, SETBP1, DIDO1, ZC3H4, TSHZ1, SYCE2, CSF1, MAGI2, RLF, BMPR2, NF2, ZSWIM8, NAA25, WAPL, COL5A2, BZW1, IKZF3, ACTN1, NR3C1, CTNND1, AAMP, TRIP12, CEPT1, CRIM1, MED12L, BNC2, KDM4A, ENG, ZFPM2, ARMC8, CDH2, PCLO, COL1A1, DPF2, SVOP, DPP8, NCOA5, LDB1, ITPR1, NR3C2, TOB1, RELCH, BAP1, ZNF541, KIF11, TMEM63B, ZNF496, MYCN, PHC3, GPS1, ADCY2, ZFP91, REST, HSF5, SMARCAD1, CCT5, HERC1, MBNL1, SSBP3, ZMYND8, RPL14, WDR48, NLK, ADGRB1, STRBP, WDR33, PURG, PMP22, PAPOLA, IL6ST, TCERG1, MAPK1, UPF1, UBAP2L, SYT1, CAMSAP2, CYFIP2, STK11, HIPK1, DOCK3, GIGYF2, ZNF644, FLT4, COPS6, CHERP, SOX2, NCDN, NTRK2, TBX5, POU2F2, MED13L, LCORL, ZNF629, GLI2, DHX9, KIF5A, PRICKLE1, HERC4, HDAC7, PIK3R4, PRP4K, PDZD8, ARHGAP32, UBTF, BCL11A, RC3H2, AHCTF1, ROR1, OTX2, TCF20, JAG1, PDE8B, ARHGAP35, DLGAP1, TP63, QSER1, SUPT5H, UBE2O, SMARCE1, PTCH1, NUFIP2, CTCF, CTR9, PTPRF, SPTB, SETD1A, KCNV1, ASXL3, USP24, CEP170, HNRNPR, DPYSL2, INO80D, ZZZ3, ZMYM4, BAZ1A, MMP16, RASGRF1, IPO13, UGCG, ITSN1, ZNF608, ELL2, UBR5, ANTXR1, EMC7, PPFIA2, PPP2R5C, CSE1L, BNC1, MED26, HEXIM1, MMP14, CAMK1D, IPO5, PABPC4, NRBP1, CKAP5, NUP205, KCNB2, HEATR1, NCOA6, EXT1, RORC, UBQLN1, HHIP, LSM14B, NFIA, ANP32B, CHD1, NUCLEOLIN, PSMD14, UBN2, FASN, MTOR, AFF3, TLK1, CCT8, ACAN, DDX17, SIK3, GREB1L, BRAF, SCN8A, ANKRD52, BMPR1B, VAMP2, ELOA, USP8, COL1A2, CDYL, BEND3, MORC2, TM9SF2, PSMA5, RNF8, SH2B1, HELZ, RPL3, REV3L, FBXO42, AGO2, FAF2, AJAP1, EWSR1, CACNA1D, KIF1B, PRKCE, ANK2, SP2, SENP2, KCNC1, WDTC1, EFTUD2, PAXIP1, DENND2B, SON, NFKB1, TFAP2A, PSMD12, ACTR2, STAG1, MEIOC, TGFB3, PSME3, OGA, ZNF217, GMEB2, RPRD2, DAZL, ZC3H18, BRINP3, FOSL2, MYRF, CHAF1B, RBFOX1, RPS8, FBN1, UBAP1, SRRM1, SMARCC2, HDAC4, SEC24C, TOPBP1, PSMD13, PRICKLE2, KLF7, MYH10, ZER1, RFX2, BRD2, UBR4, INPP5A, ZNF609, ALKBH5, ATG9A, TMEM131, ZNF777, KDM5A, EP400, TCOF1, TRIM24, PAX6, COPA, ISL1, ZMYND11, GSPT1, TRIM46, KAT6A, PRDM1, RABGAP1, SUGP2, MACF1, SALL1, KCND3, ASXL2, WIZ, PUM1, SIN3B, CASP8AP2, CECR2, ZC3H13, SMG7, EPHA7, RPL6, NPAS3, TRIM8, TMEM132B, PIK3AP1, TET3, YAP1, SRSF5, PSMB5, SSRP1, SAMD4B, CDK12, SPAG9, PRRC2C, UHRF1, WDR7, NCBP1, RBBP6, EIF3D, ANKRD11, TRAF3, ZBTB35, SRRM2, TLK2, ARFGEF1, UPF2, ADGRL2, USP32, HDLBP, SATB2, GATA2, ATP1B1, MAP3K14, SYNGAP1, SLC8A2, MTA1, FAM168A, RGL1, ARHGEF11, CSNK2B, DCAF1, PSMC2, RBM27, RARA, IGSF3, GMEB1, MEGF9, SYT4, SIRPA, RRM1, POU2F1, FBXO5, EIF5, TOP2B, YTHDC1, COL2A1, CHRM1, TM9SF4, ATXN2, ZC3H11A, MAZ, KIF5C, COG3, PHF2, CUL1, WSB2, SALL4, SLC6A1, LAMC1, KCNJ12, COL11A1, CNOT4, PPFIA1, NIPBL, DIAPH1, PSMD3, GPATCH8, RPL8, CXXC1, MARK2, NECTIN3, DACH1, SFPQ, ADGRL1, POLR2A, DSCAM, KDR, GTF2IRD1, NCAM1, CCNK, RUNX2, RNPS1, CCNE1, UBE4B, CCAR2, ADAMTS6, INTS6, HIVEP2, SOBP, COPB2, RREB1, KCMF1, LRRC4C, CSDE1, COL5A1, CIC, ZNF532, XPO4, DLL1, ARID5B, NUMA1, SLC38A2, CHAF1A, CELSR3, SOX5, NWD2, BCL6, NBEA, CHD9, BSN, RPS24, DMXL1, NPEPPS, NUP62, UNC5A, FAXC, NOP2, BCL9L, RAI1, SNRNP200, MDM4, ASH1L, EIF4B, FNBP4, JMJD1C, CLDN11, ADAM10, ZNF687, TAF5, LATS1, GNAZ, DYNC1H1, KCNJ3, RPS3, CDC37, MEF2D, NUP85, MAML1, HNRNPA1, ADNP, RPL5, PKD1, CMIP, MRTFB, PPM1G, ESPL1, RNF111, WNK1, LIMK1, ATXN2L, RAD23B, KIF3C, RAD54L2, CHD2, BANP, PSMA1, MKRN1, PRKCD, YTHDC2, TRAPPC10, KDM6B, MYH9, FAT3, SLC7A1, S1PR1, UBA2, CXXC5, TNFAIP3, STAT1, HECTD1, CELF5, SF1, MAK16, KANSL1L, SCN1A, ARHGEF2, PAX5, GRIN2B, ATP2B2, RXRA, NUP98, PSMD6, PRDM11, TENT4B, SET, CTNND2, JARID2, ZFC3H1, KCNB1, RBM15, AGPAT3, TIPARP, WBP11, BRPF3, BICRAL, TRAF4, HCFC2, IPO9, RTF1, ARID1B, PPP3CA, SLITRK1, EIF4E, CREBBP, PURA, SENP3, INO80, DNAJC13, EP300, UBN1, TNRC6B, LARP4, AFTPH, XRCC5, ACACA, DBN1, NUS1, NOL6, CDK5R1, NPAS4, MYH11, FOXP1, SETD5, CHAMP1, DDX1, USP42, MEX3A, ERBB4, ZNF521, PITPNM3, CNOT3, TSC1, DNMT1, AGFG1, ZMIZ1, NFKB2, PHF1, TUT4, TAOK1, ACIN1, PPP2R5D, L3MBTL3, NR2F1, FNDC3A, ZNF638, ILF3, JAKMIP2, SP1, DSCAML1, VPS35, ARID4B, SLIT2, PRKDC, JADE1, KIF3A, BRD4, FAU, KDM2B, STIP1, IGF2BP3, NDEL1, SCN5A, ATXN7L3, ZNF804A, PDE1B, NR2E1, PROX1, KIT, TAOK3, NALF1, ANK3, TAB2, EBF1, GLI3, NOL4, NRXN3, TRAM2, DDX4, ABL1, MAPKAPK2, SEMA6A, RPL13, EIF4G1, SNRNP70, STXBP1, ATN1, NSD3, DAG1, CACNA1C, PDGFC, POGZ, SETD2, MORC3, ANKS1B, GRID2, RNF145, COL12A1, SMNDC1, PPARD, PPP2R2B, MARF1, WT1, SAP130, HCN1, MAP3K3, ANKHD1, BTAF1, NSD1, CBFA2T2, PHF3, CAMTA1, CBLL1, DCLK1, ZFHX3, KMT5A, SOCS6, ADRM1, RIF1, FBN2, CCDC88A, RALGPS1, NRXN2, MACROH2A1, PATZ1, SPTAN1, LSAMP, RBM6, NCOR1, MYCBP2, ITPKB, RAPGEF2, RNF17, ECPAS, HDAC9, KCNA4, LARP4B, ZNF281, GRK2, WASF3, JPH3, WDR26, MLLT3, NOG, KNL1, BBX, SMARCD3, HOXA2, RFX3, NCOA2, GNAI2, ACVR2A, UBQLN4, KBTBD6, PRDM2, MAP2, SCN3A, VAV1, DHX30, ZNF384, BPTF, MIDEAS, SETD1B, MAP3K1, CAMKV, MAP1A, TRIM71, GRIN2A, DCAF5, DIP2C, ZEB2, LCOR, COPG1, HNRNPU, CARD11, KMT2D, SF3A2, ZFR, RFX4, FAS, ARID2, NPM1, PTPRC, LRP2, ZBTB20

Column: Supplemental_Table_S14.xlsx-Supplemental_Table_S14-Unnamed_6
Genes (154): CCDC59, TMPRSS5, PLPP3, FEM1A, FGD1, POLR3G, PTCD3, INTS1, ADGRF4, EDC3, EIF2A, ATP5F1A, ACIN1, PRDM1, CD74, SOBP, SCAF1, PAQR3, RRM2, CILK1, BZW2, GLI1, TAF4B, SETBP1, TNPO2, PRKCE, SOX8, C2CD4C, SYNDIG1, HCN2, HELZ, RASGRF1, BEGAIN, FRAS1, KMT2B, REST, PRUNE2, DSCAM, MAPK8IP2, CNNM3, DCAF11, SDHA, NOD1, SYT13, PSMC2, ELK4, WASHC1, CHD6, GRIP2, SIPA1, PLEKHM1, COL6A6, KLHL5, TIMM17A, KCTD18, NOS3, DHX36, SREK1, FHOD3, ITGAD, DRC4, UBR2, IL1RAPL2, ATM, CNTRL, EIF3B, NEB, G6PC3, CRYBG2, CTTNBP2, MYO18B, GPR107, MAGI2, FOXN4, SPRYD4, UNC5B, ANK2, CAPN7, WAPL, URB1, PLPPR3, XRN1, ABCF2, FAT3, ARHGEF10, FBXL7, NOP14, TMEM120B, CLK2, NRXN2, EPHA5, STK32C, SHANK3, ELAPOR2, CIC, MCCC2, HECW1, RAB28, VPS13D, RET, OTUD3, CDC27, EBF2, ANXA6, SMARCD1, SLC25A43, SMG1, RUFY2, DNM3, GRIA1, ALKBH4, ATP2B1, LRRC59, PYGB, KMT2D, CDK12, CNTNAP1, DECR2, RAVER1, CALD1, EPCAM, CACNA1A, CRX, WNK1, ARL4D, HMCN2, NDUFS8, COPZ1, ZFHX3, ATP6V1A, NEURL4, YTHDC1, SUPT6H, GALNT18, TSHZ2, MGST3, BBS2, WDR7, SACK1H, PDGFRA, TYMS, CSMD2, SULF1, NR2C2, COPB1, GDF6, NPAS3, NRXN3, SCN9A, ARHGEF19, SNX18, AGBL1, CCDC112, COQ10A

Column: Supplemental_Table_S15.xlsx-Supplemental_Table_S15-Unnamed_7
Genes (25): CCDC7, OR5K4, HOXA5, COG1, ADGRF4, DTD2, SGSM1, TNN, ZC3HC1, VPS13D, INTS12, TBX18, ADAMTS4, PLEKHM1, WNT10B, POLR3G, CCPG1, FBXO42, SLC6A18, ITGAD, RAB28, COPB1, OR5B3, TMEM222, LRIF1

Column: Supplemental_Table_S16.xlsx-Supplemental_Table_S16-Unnamed_2
Genes (10): STK35, BBS2, TNN, FGD1, NOS3, TYMS, WNT10B, SACK1H, FRAS1, PDGFRA

Column: Supplemental_Table_S20.xlsx-Supplemental_Table_S20-Unnamed_2
Genes (138): RRP12, PCDHA13, NUBP2, GLIS2, RALGAPA1, VWA8, GPS1, RYR1, SORT1, IFT140, TMEM8B, NDST3, NOTCH2, ZEB1, HEATR1, USP42, HELB, AMPD2, ORC2, CDK12, FBXO10, APLP2, CNKSR3, BPTF, TBCK, CSF1, NUMA1, ZBTB39, TSC22D1, ZNF365, ZMYM5, PDXDC1, CREBBP, GALNT17, TRIM47, DCXR, TRAPPC3L, DNAH9, COG6, LEMD3, ABTB2, SHB, FBF1, KIF1B, EPS15, ERI2, MED13L, CFAP61, CDK4, RYR2, ITCH, FGD5, CHD8, ZMYM4, KBTBD6, ATXN2, MYH4, NCDN, CD36, ACAD10, FASN, SLX4, PPP2R3A, BTAF1, EML5, TEP1, JADE2, GSK3B, ABCA13, HYDIN, DDX19A, CBFA2T2, RAD54L2, DCAF10, CCNT2, ERGIC3, ORC6, CEP290, MFSD8, EVPL, PCDH1, THBS1, INPP4B, ALOX12, RBM6, TAC3, CDH23, PSD2, UNK, GPR139, TRIM3, RAB33B, KDM5A, SARNP, PCDHB1, SETD7, SMARCC2, PAX5, HSP90AA1, SERBP1, UBE4B, SGK3, UBAP1, AKAP11, AMDHD1, CRNKL1, SLC26A11, GRB10, FNDC3A, CTDSP2, UNC13B, KIAA0232, SFPQ, CLCN1, CYP4A11, PTPRB, DNAH3, TMC5, METTL8, PLK4, OSGEP, PAXIP1, NEK4, OXR1, RC3H1, PALS1, PSMD7, TBL3, NCOA6, AFDN, SRRM2, CHRM5, DENND2A, LLGL1, BTBD8, RIN2, SHANK3, GALNT13
